Paper: PMC12830379
Source: Rummagene, which extracts columns of genes from supplementary tables. Genes are given as human symbols even where the study used another organism, and not in the table's order.

Column: 41419_2025_8299_MOESM1_ESM.pdf-0-Gene
Genes (19): CDC42 TUBG1 WRAP73 CLIP1 SSX2IP AKAP9 AURKA IQGAP1 CAMSAP1 CAMSAP2 SPAST FSD1 KATNA1 CAMSAP3 MZT1 TPX2 RAC1 CDK5RAP2 TPPP

Column: 41419_2025_8299_MOESM1_ESM.pdf-1-TUBG1
Genes (19): NUMA1 KIF3A CEP120 TUBGCP3 CEP152 NEDD1 CEP350 TUBG2 CETN2 DCTN1 PCM1 TUBGCP6 EGFR TUBGCP5 CEP192 TUBGCP2 PAFAH1B1 NDEL1 TUBGCP4
